Paper: PMC6361581
Source: Rummagene, which extracts columns of genes from supplementary tables. Genes are given as human symbols even where the study used another organism, and not in the table's order.

Column: CAS-110-550-s012.docx-0-HUGO_Gene_Symbol
Caption: From these clones, 6 genes were identified as potential activators of TERT transcription (Tables **S1 and S2**)  Click here for additional data file
Genes (6): CLEC4C, F2, LZTR1, NUTM1, SLC22A16, TRAPPC14

Column: CAS-110-550-s012.docx-1-Target_gene
Caption: From these clones, 6 genes were identified as potential activators of TERT transcription (Tables **S1 and S2**)  Click here for additional data file
Genes (8): ACTB, CLEC4C, F2, GAPDH, LZTR1, NUTM1, SLC22A16, TRAPPC14
